Source: Rummagene, which extracts columns of genes from supplementary tables. Genes are given as human symbols even where the study used another organism, and not in the table's order.

Genes (11): CBS CD99 FKBP8 GTF2IRD1 IGF2 ITGB1 MSX1 PFN1 POR SALL1 SLC2A1
Column: v1.xml-Table_2-Gene

Paper: PMC3438356
